Paper: PMC8274591
Gene lists read by software from the paper's tables and supplementary files (Rummagene). Names were converted to human gene symbols, whatever the organism studied; row order is not kept.

Column: Table_1.xls-Table_S1-Unnamed_1
Caption: A total of 307 human AGs were downloaded from HAGR (http://genomics.senescence.info/genes/, **Supplementary Table 1**)  Click here for additional data file
Genes (306): A2M, ABL1, ADCY5, AGPAT2, AGTR1, AIFM1, AKT1, APEX1, APOC3, APOE, APP, APTX, AR, ARHGAP1, ATF2, ATM, ATP5PO, ATR, BAK1, BAX, BCL2, BDNF, BLM, BMAL1, BMI1, BRCA1, BRCA2, BSCL2, BUB1B, BUB3, C1QA, CACNA1A, CAT, CCN2, CCNA2, CDC42, CDK1, CDK7, CDKN1A, CDKN2A, CDKN2B, CEBPA, CEBPB, CETP, CHEK2, CISD2, CLOCK, CLU, CNR1, COQ7, CREB1, CREBBP, CSNK1E, CTF1, CTNNB1, DBN1, DDIT3, DGAT1, DLL3, E2F1, EEF1A1, EEF1E1, EEF2, EFEMP1, EGF, EGFR, EGR1, EIF5A2, ELN, EMD, EP300, EPOR, EPS8, ERBB2, ERCC1, ERCC2, ERCC3, ERCC4, ERCC5, ERCC6, ERCC8, ESR1, FAS, FEN1, FGF21, FGF23, FGFR1, FLT1, FOS, FOXM1, FOXO1, FOXO3, FOXO4, GCLC, GCLM, GDF11, GH1, GHR, GHRH, GHRHR, GPX1, GPX4, GRB2, GRN, GSK3A, GSK3B, GSR, GSS, GSTA4, GSTP1, GTF2H2, H2AX, HBP1, HDAC1, HDAC2, HDAC3, HELLS, HESX1, HIC1, HIF1A, HMGB1, HMGB2, HOXB7, HOXC4, HRAS, HSF1, HSP90AA1, HSPA1A, HSPA1B, HSPA8, HSPA9, HSPD1, HTRA2, HTT, IFNB1, IGF1, IGF1R, IGF2, IGFBP2, IGFBP3, IKBKB, IL2, IL2RG, IL6, IL7, IL7R, INS, INSR, IRS1, IRS2, JAK2, JUN, JUND, KCNA3, KL, LEP, LEPR, LMNA, LMNB1, LRP2, MAP3K5, MAPK14, MAPK3, MAPK8, MAPK9, MAPT, MAX, MDM2, MED1, MIF, MLH1, MSRA, MT-CO1, MT1E, MTOR, MXD1, MXI1, MYC, NBN, NCOR1, NCOR2, NFE2L1, NFE2L2, NFKB1, NFKB2, NFKBIA, NGF, NGFR, NOG, NR3C1, NRG1, NUDT1, PAPPA, PARP1, PCK1, PCMT1, PCNA, PDGFB, PDGFRA, PDGFRB, PDPK1, PEX5, PIK3CA, PIK3CB, PIK3R1, PIN1, PLAU, PLCG2, PMCH, PML, POLA1, POLB, POLD1, POLG, PON1, POU1F1, PPARA, PPARG, PPARGC1A, PPM1D, PPP1CA, PRDX1, PRKCA, PRKCD, PRKDC, PROP1, PSEN1, PTEN, PTGS2, PTK2, PTK2B, PTPN1, PTPN11, PYCR1, RAD51, RAD52, RAE1, RB1, RECQL4, RELA, RET, RGN, RICTOR, RPA1, S100B, SDHC, SERPINE1, SHC1, SIN3A, SIRT1, SIRT3, SIRT6, SIRT7, SLC13A1, SNCG, SOCS2, SOD1, SOD2, SP1, SPRTN, SQSTM1, SST, SSTR3, STAT3, STAT5A, STAT5B, STK11, STUB1, SUMO1, SUN1, TAF1, TBP, TCF3, TERF1, TERF2, TERT, TFAP2A, TFDP1, TGFB1, TNF, TOP1, TOP2A, TOP2B, TOP3B, TP53, TP53BP1, TP63, TP73, TPP2, TRAP1, TRPV1, TXN, UBB, UBE2I, UCHL1, UCP1, UCP2, UCP3, VCP, VEGFA, WRN, XPA, XRCC5, XRCC6, YWHAZ, ZMPSTE24

Column: fgene-12-661988.nxml--ENSG_ID; fgene-12-661988.nxml--Symbol
Caption: Cox regression analysis, the seven AGs (POLA1, CDK1, SOCS2, HDAC1, MAPT, RAE1, and EEF1E1; **Table 2**)  The 7 genes associated with the risk model in HCCPOLA1CDK1SOCS2HDAC1MAPTRAE1EEF1E1
Genes (7): CDK1, EEF1E1, HDAC1, MAPT, POLA1, RAE1, SOCS2
